Paper: PMC7191806
Source: Rummagene, which extracts columns of genes from supplementary tables. Genes are given as human symbols even where the study used another organism, and not in the table's order.

Column: 12935_2020_Article_1220.nxml--Genes; 12935_2020_1220_MOESM1_ESM.docx-0-Genes
Caption: subunit maintaining the integrity of the eIF3 complex by stabilizing other subunits (Fig. 8a) [1**5**]  Functions/expression of genes co-expressed with eIF3m in triple negative breast cancer from BCIP databaseQSER1CSTF3DPH4APIPCAPRIN1PDHXNAT10C11orf46IMMP1LELP4FBXO3COMMD9API5TRIM44TRAF6CCDC34C11orf74NUP160TCP11L1CCNB3
Genes (20): API5, APIP, ARL14EP, CAPRIN1, CCDC34, CCNB3, COMMD9, CSTF3, DNAJC24, ELP4, FBXO3, IFTAP, IMMP1L, NAT10, NUP160, PDHX, QSER1, TCP11L1, TRAF6, TRIM44
